Paper: PMC3996537
Source: Rummagene, which extracts columns of genes from supplementary tables. Genes are given as human symbols even where the study used another organism, and not in the table's order.

Column: 41467_2014_BFncomms4650_MOESM1229_ESM.xlsx-Sheet1-Unnamed_2
Caption: Supplementary Data 5List of 91 ASIN isoform-isoform interactions identified in ASD422 vs. ASD422 Y2H screen (XLSX 12 kb)
Genes (22): MAPK3 DLGAP2 AVP CTBP1 CADPS2 CRMP1 TDO2 DGCR6 TSPOAP1 DISC1 NDE1 FHIT STX1A KIF1A NPAS3 RBFOX1 PRKN RAPGEF4 MVP SNRPN ARNT2 ANKRD11

Column: 41467_2014_BFncomms4650_MOESM1229_ESM.xlsx-Sheet1-Unnamed_5
Caption: Supplementary Data 5List of 91 ASIN isoform-isoform interactions identified in ASD422 vs. ASD422 Y2H screen (XLSX 12 kb)
Genes (16): FHIT CTBP1 RBFOX1 DLGAP2 AR ARNT2 STX1A TSPOAP1 TDO2 FOXP2 MVP NPAS2 NDE1 CRMP1 DISC1 DLX2

Column: 41467_2014_BFncomms4650_MOESM1227_ESM.xlsx-Sheet1-Unnamed_2; 41467_2014_BFncomms4650_MOESM1228_ESM.xlsx-Sheet1-Unnamed_1
Caption: Supplementary Data 3List of 629 ASIN isoform-level PPIs (XLSX 43 kb)
Genes (71): HLA-A NDN PDE4B CYFIP1 UBE3A NUBPL RAPGEF4 MAPK3 MVP QPRT RIMS3 STX1A HRAS AR TBX6 AVP PITX1 FMR1 GSTM1 PRKN CRMP1 CTBP1 CDH9 MTMR10 ADRB2 DGCR6 TSC2 PCDH9 ARNT2 CNTNAP2 FHIT TDO2 IQCE CDH10 HTR1B KIF1A GTF2I NDE1 DMPK MARK1 DLGAP2 PRKAB2 ALDH5A1 TSPOAP1 NLGN3 RBFOX1 NPAS2 ESR2 GLO1 NPAS3 EIF4E DISC1 ACP6 PTGS2 TAOK2 INPP1 FOXP2 CA6 DOC2A CPLX1 HAPSTR1 SNRPN SEPTIN5 DPYD GABRB3 PER1 CADPS2 ADSL GPX1 ANKRD11 PLN

Column: 41467_2014_BFncomms4650_MOESM1227_ESM.xlsx-Sheet1-Unnamed_5; 41467_2014_BFncomms4650_MOESM1228_ESM.xlsx-Sheet1-Unnamed_3
Caption: Supplementary Data 3List of 629 ASIN isoform-level PPIs (XLSX 43 kb)
Genes (288): DISC1 PRKAA1 PSTPIP1 FOXP2 SEPTIN1 BBLN DTX2 TCF4 GPRASP2 GSTM3 DLGAP2 TLE5 TDO2 IFFO1 NQO2 CBY2 RGS20 PPFIA1 CEP126 PIH1D2 SPRY2 STX19 DNPEP IKZF2 NDEL1 TNS2 RNF111 RNF31 MIA2 CBLL1 GSE1 TADA2A ALG13 NRIP1 PYGM TRAF4 FHIT TXLNA PRKAG1 VCP MID2 CCDC57 RPGRIP1 PRDM14 TRIM27 RAP1GDS1 RHOXF2 DAB1 HGS NDC80 TAT CDC23 NAPB EXOSC8 TRAF1 MARCHF10 TRIP13 SERTAD1 LDOC1 SSBP3 EFS WAC CEP68 TASOR2 KLF12 SEPTIN5 ZBTB7B CDCA7L BLZF1 NECAB2 GATAD2B FUNDC1 BMERB1 LDLRAD1 ENKD1 GKAP1 CTBP1 CDX4 TFCP2 HIF1A C3orf62 VAMP5 EIF4ENIF1 TSPOAP1 CRMP1 TRIM37 CTBP2 MKRN2 RBPMS TRIP6 DEUP1 FBF1 MIER2 EFEMP2 EEF1AKMT1 LZTS2 RPIA KPNA3 RINT1 TRIM10 RBFOX1 RBCK1 PDLIM7 ZMYM3 P4HA3 PRKAA2 EIF4EBP3 UBXN11 TRIM23 NOL4L CREB3L1 SDCBP ASMTL SS18L1 DPY30 NR1D1 HOOK2 SP4 RFX6 RHEBL1 BLOC1S6 PSMA3 USHBP1 FAM9B U2AF1 SYCE3 EID1 SYCE1 JUP PDE4DIP TRAF6 CEP76 MAGEA4 IPO13 NEBL IHO1 KLF3 TSC22D4 ZEB2 NDE1 GATA1 DYDC1 CRX CASK FAM131C RAB3IP SORBS3 KLF15 NAB2 MKRN3 TTC1 DOCK8 NUP62 DAZAP2 SPAG5 ADAMTSL4 IKZF3 NEFL KLHL12 RASSF5 MEOX2 NCOA3 TMEM79 DTNBP1 TP53 APBB1IP HOMEZ TOX4 PRR20A MGAT5B GOLGA2 INCA1 RASSF7 ARNT2 ZC3H11A ZBTB32 BMAL2 KANK2 SPAG8 CCDC33 NOL4 DAO TACC3 HOXA2 TTC23L RCHY1 SWAP70 TRIM54 NUP54 LAX1 GET4 ZC4H2 UBQLN1 MAGEA2B EFHC2 REL GOPC CCDC102B ZBTB1 EIF4EBP1 AGTRAP BMAL1 TFIP11 SERTAD3 CCDC136 SNAP29 PSME3 STN1 HSFY1 STX11 DPYSL2 L3MBTL3 CEP70 TRIM42 TP53BP2 AR FSD2 KCTD9 MEIS2 RAI2 MAGEA8 DCP1A BANP NPAS2 LNX1 GCC1 VAC14 STX1A MDFI ZNF446 SEPTIN6 LCOR KIFC3 MYOG AP2B1 ZMIZ2 MBIP SAXO1 TRAF2 LCORL EIF4EBP2 SSX2IP MRTFA CARD9 NMNAT1 SNAP23 CEP57L1 FAM168A RIMBP3 CEP63 MTUS2 ZNF398 MED4 TXLNB CAMK2B CALCOCO2 RABGEF1 MEOX1 LPXN ZBED1 PIAS2 TENT5C MAGEA11 IKZF1 PLSCR1 CDR2 MIPOL1 CMTM5 TCF12 C1orf94 AMOT RCBTB2 JADE1 TUBGCP4 DHPS MVP UBASH3B DLX2 MAGED1 EDA SKIL VPS52 CEP44 ZNF341 BEND5 FXR2 BHLHE40 ZBTB18

Column: 41467_2014_BFncomms4650_MOESM1231_ESM.xlsx-Sheet1-Unnamed_1
Caption: Supplementary Data 7ASIN and HI-II-11 preys with psychiatric phenotype annotations in OMIM (XLSX 19 kb)
Genes (47): NOS1AP NFIX WDR62 ZEB2 AP4B1 DTNBP1 MKRN3 GRN DMD YWHAE ZBTB16 MID1 KRAS TCF4 AIMP1 DISC1 SMAD4 AP4M1 AP1S2 RBBP8 PRICKLE1 FLNA UBE3A SNIP1 TSNAX CAMK2B RBFOX1 DPYD CASK SOX5 GOSR2 PRPS1 HOXA1 TRIM32 RAI1 DAO NEBL PQBP1 TECR FOXP2 NDE1 BBS5 DOCK8 GFER ZMYM3 DLX2 RNF135

Column: 41467_2014_BFncomms4650_MOESM1225_ESM.xlsx-Sheet1-Supplementary_Data_1_List_of_191_autism_risk_factors_selected_for_this_study; 41467_2014_BFncomms4650_MOESM1232_ESM.xlsx-Sheet1-Supplementary_Data_8_Primer_sequences_used_for_cloning_alternatively_spliced_isoform_from_human_brain
Caption: Supplementary Data 1List of 191 autism risk factors selected for this study (XLSX 26 kb)
Genes (188): HSD11B1 RPS6KA2 TSPOAP1 TSC2 INPP1 DLG2 FMR1 MDGA2 VIPR2 PRKAB2 FAN1 ABAT GPHRA GABRA4 FGFR3 AR GSTM1 CACNA1G HTR3C KLF13 FBXO40 NDN JMJD1C NRXN1 AUTS2 PLN SNRPN DRD3 DOC2A MVP KIAA1586 AHI1 DIPK2A QPRT NDE1 NRCAM CNTNAP2 ALDH5A1 ST7 MET ERBB2 CACNA1C GPHRB MTMR10 KIF1A NOS2 GJA8 FHIT ASMT STX1A CPLX1 LARGE1 ASTN2 ADORA2A TDO2 PTEN CADM1 NTNG1 OXT DLGAP2 XPC CNTN4 NLGN4X HLA-A GJA5 PDE4B MTF1 UBE2H PTGS2 MAPK3 OTUD7A TRPM1 NTRK3 PIK3CG ARID1B ADRB2 ESR1 PON1 SLC6A8 ARNT2 C4B DLX1 SCN2A KCNMA1 ADSL CRMP1 PITX1 NRG1 NUBPL HTR3A COP1 PTCHD1 DGCR6 HTR1B GLO1 TSC1 NTRK1 DHCR7 DPYD PCDH9 SEMA5A ARX ITGA4 ITGB3 DPP10 OR1C1 ERBB4 SLC4A10 AVPR1A CDH9 CA6 HTT PRODH MARK1 CTBP1 RIMS3 GABRB1 CYP11B1 HRAS ADA NLGN3 SHANK3 TBX6 APC PCDH10 OXTR AGTR2 FMO5 ANKRD11 CHRNA7 NRG3 NPAS2 DISC1 AGMO GTF2I SEPTIN5 CADPS2 PRKN CACNA1H VANGL1 NBPF1 DMPK AVP PAX3 HAPSTR1 TAOK2 APBA2 CDKL5 GRIN2A DPP6 BCL9 HLA-DRB1 SCN1A CHD1L CDH10 AGAP1 UBE3A SLC9A9 GALNT13 DMD MECP2 RAPGEF4 RPL10 GRPR GABRB3 GPX1 REEP3 CACNA1F EIF4E PER1 ACP6 NPAS3 ESR2 SUCLG2 CYFIP1 IMMP2L NBEA FOXP2 RB1CC1 NRP2 NLGN1 CIMAP1D DLX2 IQCE IL1RAPL1 NF1 SEZ6L2 STK39

Column: 41467_2014_BFncomms4650_MOESM1226_ESM.xlsx-Sheet1-Unnamed_3
Caption: Supplementary Data 2Summary table of cloned and Y2H screened splicing isoforms of the autism risk factors (XLSX 395 kb)
Genes (167): ADRB2 IQCE NTNG1 TAOK2 ADORA2A NTRK3 NUBPL ERBB4 FGFR3 GALNT13 AVPR1A DLX1 PCDH9 DPP10 XPC BCL9 ERBB2 IL1RAPL1 ST7 DMPK FOXP2 HTR3A ITGB3 SEPTIN5 MAPK3 VANGL1 KIAA1586 PCDH10 HLA-A AUTS2 UBE2H ESR2 GRPR PON1 HSD11B1 ASTN2 LARGE1 PTCHD1 GPHRB PTGS2 TSC1 CYP11B1 PRODH NDN TDO2 ASMT ESR1 PAX3 DLX2 CRMP1 SNRPN CTBP1 RPL10 DOC2A CACNA1G STX1A EIF4E RBFOX1 CDH9 PDE4B DISC1 MTF1 NLGN4X QPRT PER1 FBXO40 NTRK1 COP1 KLF13 HTR1B NRCAM GTF2I AR DPP6 MECP2 SLC9A9 GPX1 MET FHIT NOS2 NLGN1 KCNMA1 PRKN DRD3 GLO1 NRG1 GABRB1 GJA8 CADPS2 GRIN2A CHRNA7 CPLX1 MARK1 HRAS STK39 CNTNAP2 ADSL ITGA4 ALDH5A1 TSPOAP1 CYFIP1 SUCLG2 HAPSTR1 NRP2 ANKRD11 APBA2 AGAP1 ARNT2 NLGN3 NDE1 VIPR2 TSC2 DHCR7 DMD HLA-DRB1 PTEN TBX6 DGCR6 DLG2 CDH10 INPP1 RIMS3 PLN PRKAB2 PIK3CG RAPGEF4 NPAS2 FMR1 SEZ6L2 FMO5 OTUD7A NPAS3 CNTN4 PITX1 GPHRA OXTR AVP ACP6 MTMR10 GABRA4 KIF1A DLGAP2 CA6 DPYD SEMA5A CADM1 GABRB3 REEP3 UBE3A NBPF1 TRPM1 ADA MVP AGMO CACNA1C IMMP2L RPS6KA2 SLC6A8 HTT ABAT FAN1 CHD1L HTR3C OXT GSTM1 GJA5 CIMAP1D
